Gene lists read by software from the paper's tables and supplementary files (Rummagene). Names were converted to human gene symbols, whatever the organism studied; row order is not kept.

Genes (607): AAMP, ACAN, ACD, ACTR1A, ADAM12, ADAMTS10, ADAMTS17, ADAMTS19, ADAMTS2, ADAMTS6, ADAMTSL1, ADCY9, ADPGK, AFAP1, AFG2A, AKAP13, ANAPC13, ANGPTL7, ANKRD52, ANO1, AOPEP, AP3B1, AP3D1, AP4E1, ARHGEF12, ARID1B, ARIH1, ARL3, ARSJ, ASCL2, ATAD2B, ATAD5, ATF7IP, ATXN3, AVL9, AXIN2, B4GALNT3, BAP1, BCL6, BCL7A, BICD2, BICRA, BMP2, BMP6, BNC2, BYSL, C5orf22, CABLES1, CABLES2, CAPZA1, CAPZB, CBFA2T2, CBX1, CCDC3, CCDC47, CCDC50, CCDC66, CCDC91, CCNA2, CCND3, CCNF, CCNJ, CD164, CD2AP, CDC16, CDC42EP3, CDC5L, CDCA2, CDK5RAP1, CDK5RAP3, CDK6, CDKN1B, CELF1, CENPP, CENPT, CENPW, CEP120, CEP192, CEP63, CFDP1, CHD8, CHMP1A, CHRDL2, CHSY1, CLIC4, CLOCK, CNIH4, CNKSR1, CNOT4, CNOT9, CNTLN, COL10A1, COL11A1, COL15A1, COL24A1, COL27A1, COL6A1, COL8A1, COL9A2, COPA, COPB1, COPZ2, CPED1, CPLANE1, CREB3L2, CREB5, CREBBP, CRIM1, CRISPLD1, CS, CSE1L, CTBP2, CTCF, CTDSP2, CTDSPL, CTNNB1, CTPS1, CTU2, CYTL1, DAB2, DCAF16, DCAF8, DCBLD1, DCBLD2, DCUN1D3, DDX27, DDX42, DDX6, DET1, DIS3L2, DLC1, DMP1, DMRTA2, DNA2, DNM2, DNMT3A, DOCK5, DOT1L, DROSHA, DSE, DTL, DYM, ECE1, EDC4, EFEMP1, EIF2B4, EIF3H, EIF4E2, EML4, ENTR1, EPB41L2, ERC1, ESR1, ETFA, ETV6, EVI5, EXOSC10, EXOSC5, EZH1, EZH2, FAF1, FAF2, FAM110D, FAM53B, FANCA, FANCI, FBLN2, FBN1, FBN2, FBXO30, FBXW11, FBXW8, FCHO2, FER, FGF18, FGFR2, FGFR4, FLI1, FLNB, FNBP4, FNDC3B, FNIP1, FOXD2, FOXL1, FOXO3, FRS2, FRYL, FTSJ3, FUBP3, GATAD2A, GDF5, GEMIN4, GFPT2, GHR, GKAP1, GLCCI1, GLI2, GLIS1, GLT8D2, GLYR1, GMDS, GNAS, GNL2, GOPC, GPBP1L1, GRB10, GRK5, GTF2B, GTF3C2, H1-10, H2BC21, H6PD, HAUS3, HDLBP, HEXIM1, HHIP, HIRIP3, HLX, HMCES, HMGA2, HNRNPH3, HNRNPK, HOXB3, HOXB5, HOXB6, HSP90B1, IBSP, ID4, IFT172, IGF1R, IGF2, IGF2BP2, IGF2BP3, IGFBP3, IGFBP4, IHH, ILF3, INO80E, INPP5E, INSR, INTS7, ISL1, ISL2, JMJD4, KANSL1, KBTBD2, KCNE4, KDM1A, KIZ, KLF11, KLF3, KLHL24, KLHL27, KLHL42, L3MBTL3, LAMA5, LAMC1, LATS2, LEMD3, LIMS1, LIN28B, LOXL1, LOXL2, LPAR1, LRP5, LRRK1, LTBP1, LTBP2, LUZP1, MACO1, MAP3K3, MARK3, MAST2, MATN3, MAU2, MAX, MBTD1, MEAF6, MED13L, MED20, METTL3, MEX3B, MFHAS1, MIB1, MIEF1, MIER1, MIER3, MKRN2, MLEC, MLST8, MLXIP, MOV10, MPHOSPH6, MPHOSPH9, MPPED2, MSL2, MSLN, MSRB3, MTOR, MYH7B, N4BP2L2, NAB1, NASP, NCAPG, NCBP1, NCOA1, NCSTN, NEK4, NEO1, NFAT5, NFATC1, NFATC3, NFATC4, NFIC, NFKBIA, NIPBL, NISCH, NOP58, NPPC, NPR3, NRBP1, NSD1, NSRP1, NT5DC2, NUCLEOLIN, NUMB, NUP153, NUP155, NUP160, NUSAP1, OGN, OIP5, OMD, OTUD4, P4HA2, PABPN1, PAN2, PAPPA, PARP1, PAX9, PBRM1, PCGF5, PCOLCE2, PCSK5, PDLIM4, PDS5B, PHACTR2, PHGDH, PHLDB3, PHTF2, PI4KB, PIK3C2A, PIK3R1, PIK3R3, PITX1, PKM, PKN2, PLAG1, PLCD3, PLEC, PML, PMPCA, PNO1, POLG, POLN, POLR1F, POLR2A, POLR2B, PPL, PPM1G, PPP3R1, PPP4C, PPP6R3, PRKAB2, PRKG1, PRRX1, PSKH1, PSMD13, PTCH1, PTHLH, PTP4A2, PTPN12, PTPN14, PTPRG, PXDN, QTRT1, RAB18, RAB28, RAF1, RANBP10, RAPGEF6, RAPSN, RARA, RASA2, RB1, RBL1, RBL2, RCBTB2, RCN2, REST, RFC1, RFXANK, RGP1, RHOD, RIC8B, RMI1, RNF169, RNF25, RNF44, RNPS1, ROR2, RORA, RPIA, RPL5, RPN2, RPS19BP1, RPS20, RPS21, RPS27L, RRAS2, RREB1, RRP15, RSBN1L, RTF1, RUNX2, RXRA, RYBP, SALL1, SAMD4A, SBNO1, SCARA3, SCMH1, SCN4A, SEC16A, SEH1L, SEM1, SENP3, SENP6, SENP8, SERPINE2, SERPINH1, SF3B4, SF3B6, SFMBT1, SFRP4, SH3D19, SH3PXD2A, SHOX2, SHPRH, SIPA1L3, SIX1, SIX4, SLBP, SLC12A2, SLC12A4, SLC25A37, SLC39A13, SLC44A2, SLC9A1, SLF2, SLIT3, SMAD3, SMAD6, SMAD7, SMARCA5, SMARCD2, SMCHD1, SMOC2, SNAI1, SNAPC4, SNF8, SNIP1, SNRPE, SNX17, SNX9, SOCS2, SOCS5, SOX5, SOX8, SP3, SPC25, SPIN1, SPPL3, SPRED1, SPRY2, SPTBN1, SPTLC1, SRM, SSH2, STAG1, STARD13, STAU1, STC2, STK36, SUFU, SUGP1, SUMO1, SUPT16H, SUZ12, TAB1, TACC3, TADA2B, TAOK2, TARS1, TASOR, TBX15, TBX18, TBX2, TBX4, TBX6, TDG, TEAD1, TENT2, TENT4B, TENT5A, TET2, TGFB2, TGS1, THADA, THAP11, THSD4, THUMPD1, TIGD1, TLCD3A, TLE3, TMBIM1, TMEM129, TMEM165, TNNC1, TNPO1, TNS4, TOP2A, TOX4, TP53, TRA2A, TRA2B, TRIB1, TRIM8, TRIOBP, TRIP11, TRPC4AP, TRPS1, TSEN15, TSTD2, TTLL4, TULP4, TUT7, TWIST1, UBE2Z, UBN1, UBXN2A, UHRF2, UNC119B, USP36, USP37, USP49, UTP6, VANGL2, VGLL2, VGLL4, VILL, VPS13C, WDR19, WDR26, WDR3, WDR35, WDR70, WDR82, WNT4, WNT5A, WWC2, WWP2, XRCC1, XRN1, XRN2, ZAR1, ZBTB20, ZBTB38, ZBTB4, ZC3H11A, ZCCHC24, ZEB2, ZFAT, ZFP30, ZFYVE16, ZFYVE26, ZHX2, ZMIZ1, ZNF142, ZNF213, ZNF354C, ZNF367, ZNF462, ZNF500, ZNF512, ZNF513, ZNF518A, ZNF526, ZNF574, ZNF638, ZNF652, ZNF678, ZNF687, ZNF713, ZNFX1, ZNRD2, ZSCAN10
Column: NIHMS60217-supplement-9.xlsx-Sheet1-Unnamed_5
Caption: used DEPICT to prioritize 649 genes (at FDR<0.05) within height-associated loci (Table 3 and **Supplementary Table 16**)

Genes (612): AAMP, ACAN, ACD, ACTR1A, ADAM12, ADAMTS10, ADAMTS17, ADAMTS19, ADAMTS2, ADAMTS6, ADAMTSL1, ADCY9, ADPGK, AFAP1, AFG2A, AKAP13, ANAPC13, ANGPTL7, ANKRD52, ANO1, AOPEP, AP3B1, AP3D1, AP4E1, ARHGEF12, ARID1B, ARIH1, ARL3, ARSJ, ASCL2, ATAD2B, ATAD5, ATF7IP, ATXN3, AVL9, AXIN2, B4GALNT3, BAHCC1, BAP1, BCL6, BCL7A, BICD2, BICRA, BMP2, BMP6, BNC2, BYSL, C5orf22, CABLES1, CABLES2, CAPZA1, CAPZB, CBFA2T2, CBX1, CCDC3, CCDC47, CCDC50, CCDC66, CCDC91, CCNA2, CCND3, CCNF, CCNJ, CD164, CD2AP, CDC16, CDC42EP3, CDC5L, CDCA2, CDK5RAP1, CDK5RAP3, CDK6, CDKN1B, CELF1, CENPP, CENPT, CENPW, CEP120, CEP192, CEP63, CFDP1, CHD8, CHMP1A, CHRDL2, CHSY1, CLIC4, CLOCK, CNIH4, CNKSR1, CNOT4, CNOT9, CNTLN, COL10A1, COL11A1, COL15A1, COL24A1, COL27A1, COL6A1, COL8A1, COL9A2, COPA, COPB1, COPZ2, CPED1, CPLANE1, CREB3L2, CREB5, CREBBP, CRIM1, CRISPLD1, CS, CSE1L, CTBP2, CTCF, CTDSP2, CTDSPL, CTNNB1, CTPS1, CTU2, CWC25, CYTL1, DAB2, DCAF16, DCAF8, DCBLD1, DCBLD2, DCUN1D3, DDX27, DDX42, DDX6, DET1, DIS3L2, DLC1, DMP1, DMRTA2, DNA2, DNM2, DNMT3A, DOCK5, DOT1L, DROSHA, DSE, DTL, DYM, ECE1, EDC4, EFEMP1, EIF2B4, EIF3H, EIF4E2, EML4, ENTR1, EPB41L2, ERC1, ESR1, ETFA, ETV6, EVI5, EXOSC10, EXOSC5, EZH1, EZH2, FAF1, FAF2, FAM110D, FAM53B, FANCA, FANCI, FBLN2, FBN1, FBN2, FBXO30, FBXW11, FBXW8, FCHO2, FER, FGF18, FGFR2, FGFR4, FLI1, FLNB, FNBP4, FNDC3B, FNIP1, FOXD2, FOXL1, FOXO3, FRS2, FRYL, FTSJ3, FUBP3, GATAD2A, GDF5, GEMIN4, GFPT2, GHR, GKAP1, GLCCI1, GLI2, GLIS1, GLT8D2, GLYR1, GMDS, GNAS, GNL2, GOPC, GPBP1L1, GRB10, GRK5, GTF2B, GTF2H5, GTF3C2, H1-10, H2BC21, H6PD, HAUS3, HDLBP, HEXIM1, HHIP, HIRIP3, HLX, HMCES, HMGA2, HNRNPH3, HNRNPK, HOXB3, HOXB5, HOXB6, HSP90B1, IBSP, ID4, IFT172, IGF1R, IGF2, IGF2BP2, IGF2BP3, IGFBP3, IGFBP4, IHH, ILF3, INO80E, INPP5E, INSR, INTS7, ISL1, ISL2, JMJD4, KANSL1, KBTBD2, KCNE4, KDM1A, KLF11, KLF3, KLHL24, KLHL27, KLHL42, L3MBTL3, LAMA5, LAMC1, LATS2, LEMD3, LIMS1, LIN28B, LOXL1, LOXL2, LPAR1, LRP5, LRRK1, LTBP1, LTBP2, LUZP1, MACO1, MAP3K3, MARK3, MAST2, MATN3, MAU2, MAX, MBTD1, MEAF6, MED13L, MED20, METTL3, MEX3B, MFHAS1, MIB1, MIEF1, MIER1, MIER3, MKRN2, MLEC, MLST8, MLXIP, MOV10, MPHOSPH6, MPHOSPH9, MPPED2, MSL2, MSLN, MSRB3, MTOR, MYH7B, N4BP2L2, NAB1, NASP, NCAPG, NCBP1, NCOA1, NCSTN, NEK4, NEO1, NFAT5, NFATC1, NFATC3, NFATC4, NFIC, NFKBIA, NIPBL, NISCH, NOP58, NPPC, NPR3, NRBP1, NSD1, NSRP1, NT5DC2, NUCLEOLIN, NUMB, NUP153, NUP155, NUP160, NUSAP1, OGN, OIP5, OMD, OTUD4, OTUD7B, P4HA2, PABPN1, PAN2, PAPPA, PARP1, PAX9, PBRM1, PCGF5, PCOLCE2, PCSK5, PDLIM4, PDS5B, PHACTR2, PHGDH, PHLDB3, PHTF2, PI4KB, PIK3C2A, PIK3R1, PIK3R3, PITX1, PKM, PKN2, PLAG1, PLCD3, PLEC, PML, PMPCA, PNO1, POLG, POLN, POLR1F, POLR2A, POLR2B, PPL, PPM1G, PPP3R1, PPP4C, PPP6R3, PRKAB2, PRKG1, PRRX1, PSKH1, PSMB3, PSMD13, PTCH1, PTHLH, PTP4A2, PTPN12, PTPN14, PTPRG, PXDN, QTRT1, RAB18, RAB28, RAF1, RANBP10, RAPGEF6, RAPSN, RARA, RASA2, RB1, RBL1, RBL2, RCBTB2, RCN2, REST, RFC1, RFLNA, RFXANK, RGP1, RHOD, RIC8B, RMI1, RNF169, RNF25, RNF44, RNPS1, ROR2, RORA, RPIA, RPL5, RPN2, RPS19BP1, RPS20, RPS21, RPS27L, RRAS2, RREB1, RRP15, RSBN1L, RTF1, RUNX2, RXRA, RYBP, S1PR2, SALL1, SAMD4A, SBNO1, SCARA3, SCMH1, SCN4A, SEC16A, SEH1L, SENP3, SENP6, SENP8, SERPINE2, SERPINH1, SF3B4, SFMBT1, SFRP4, SH3D19, SH3PXD2A, SHOX2, SHPRH, SIPA1L3, SIX1, SIX4, SLBP, SLC12A2, SLC12A4, SLC25A37, SLC39A13, SLC44A2, SLC9A1, SLF2, SLIT3, SMAD3, SMAD6, SMAD7, SMARCA5, SMARCD2, SMCHD1, SMOC2, SNAI1, SNAPC4, SNF8, SNIP1, SNRPE, SNX17, SNX9, SOCS2, SOCS5, SOX5, SOX8, SP3, SPC25, SPIN1, SPPL3, SPRED1, SPRY2, SPTBN1, SPTLC1, SRM, SSH2, STAG1, STARD13, STAU1, STC2, STK36, STRADA, SUFU, SUGP1, SUMO1, SUPT16H, SUZ12, TAB1, TACC3, TADA2B, TAOK2, TARS1, TASOR, TBX15, TBX18, TBX2, TBX4, TBX6, TDG, TEAD1, TENT2, TENT4B, TENT5A, TET2, TGFB2, TGS1, THADA, THAP11, THSD4, THUMPD1, TIGD1, TLCD3A, TLE3, TMBIM1, TMEM129, TMEM165, TNNC1, TNPO1, TNS4, TOP2A, TOX4, TP53, TRA2A, TRA2B, TRIB1, TRIM8, TRIOBP, TRIP11, TRPC4AP, TRPS1, TSEN15, TSTD2, TTLL4, TULP4, TUT7, TWIST1, UBE2Z, UBN1, UBXN2A, UHRF1, UHRF2, UNC119B, USP36, USP37, USP49, UTP6, VANGL2, VGLL2, VGLL4, VILL, VPS13C, WDR19, WDR26, WDR3, WDR35, WDR70, WDR82, WNT4, WNT5A, WWC2, WWP2, XRCC1, XRN1, XRN2, ZAR1, ZBTB20, ZBTB38, ZBTB4, ZC3H11A, ZCCHC24, ZEB2, ZFAT, ZFP30, ZFYVE16, ZFYVE26, ZHX2, ZMIZ1, ZNF142, ZNF213, ZNF354C, ZNF367, ZNF462, ZNF500, ZNF512, ZNF513, ZNF526, ZNF574, ZNF638, ZNF652, ZNF678, ZNF687, ZNF713, ZNFX1, ZNRD2, ZSCAN10
Column: NIHMS60217-supplement-9.xlsx-Sheet1-Unnamed_6
Caption: used DEPICT to prioritize 649 genes (at FDR<0.05) within height-associated loci (Table 3 and **Supplementary Table 16**)

Genes (588): ABCA3, ACAN, ACBD4, ACOT11, ADAM28, ADAMTS10, ADAMTS17, ADAMTS19, ADAMTS2, ADAMTS3, ADAMTS6, ADAMTSL1, ADAMTSL3, ADAP2, ADCY9, ADGRG6, ADGRV1, AFAP1, AGXT, AKR1A1, AKR1C1, ANAPC10, ANAPC13, ANKFN1, ANO1, ANP32E, AOPEP, AP3B1, AP4E1, APP, ARHGAP21, ARHGEF12, ARID1B, ARIH1, ARL14EP, ARSG, ASCL2, ASTN2, ATF7IP, ATP2B1, ATP5MC1, AXIN2, B3GNT7, B4GALNT3, BAHCC1, BANF2, BCKDHA, BCKDHB, BCL6, BCL7A, BHLHE40, BICRA, BMAL1, BMP2, BMP6, BNC2, BOD1, BST2, BSX, C14orf39, C17orf67, C2CD4A, C5orf22, CABLES1, CAMK2D, CAMKMT, CAPZA1, CAPZB, CASKIN1, CBX6, CCDC3, CCDC47, CCDC50, CCDC57, CCDC91, CCND3, CCNF, CCNJ, CCNL1, CD2AP, CD79B, CDC16, CDC42EP3, CDC5L, CDK6, CDKN1B, CDKN2C, CENPO, CENPW, CEP120, CEP192, CFAP61, CFAP65, CFDP1, CHCHD7, CHD8, CHSY1, CIAO3, CLIC4, CLOCK, CLXN, CMIP, CNOT4, CNTLN, COL11A1, COL11A2, COL15A1, COL24A1, COL27A1, COL6A1, COL8A1, COL9A2, COLGALT2, COPZ2, CPED1, CPN1, CPZ, CRADD, CREB3L2, CREB5, CREBBP, CRIM1, CRISPLD1, CS, CSH2, CSMD1, CTBP2, CTDSP2, CTIF, CTNNB1, CTU2, CYP19A1, CYSLTR2, CYTH1, CYTL1, DAAM1, DAB2, DCBLD1, DCBLD2, DCUN1D3, DDAH1, DDX6, DEDD2, DEF6, DET1, DIPK1A, DIS3L2, DLC1, DLEU7, DMP1, DNA2, DNM3, DNMT3A, DOCK3, DOT1L, DTL, DYM, ECE1, EDEM2, EDN3, EDNRB, EFEMP1, EIF2AK3, EIF3H, EIF4E2, EML4, ENPP2, EPB41L2, ERC1, ERGIC2, ESR1, ETV6, EXOSC9, EZH1, EZH2, FAM151B, FAM53B, FAM8A1, FANCA, FANCI, FANK1, FBLN2, FBN1, FBN2, FBXO31, FBXW11, FBXW8, FER, FERD3L, FGF18, FGFR2, FGFR4, FILIP1, FKBP5, FLI1, FLNB, FMO5, FN1, FNDC3B, FOXD2, FOXF1, FOXL1, FOXO3, FRS2, FRYL, FSD1L, FUBP3, GAL, GALR1, GATAD2A, GCC2, GCKR, GDF5, GFPT2, GHR, GHSR, GIPC2, GLCCI1, GLI2, GLIS1, GMDS, GNA12, GNAS, GPC5, GRB10, GRB2, GRK5, GRM1, GSDMC, H1-10, H1-4, H6PD, HABP4, HDAC11, HDLBP, HES7, HEXB, HHIP, HLA-C, HLA-G, HLX, HMGA1, HMGA2, HMGN2, HOMEZ, HOXB3, HPR, HSD17B13, HSP90B1, ID4, IGF1R, IGF2BP2, IGF2BP3, IGFBP3, IGFBP4, ILF3, ILRUN, INS-IGF2, INSM1, INSR, IPPK, ISL1, ITGB8, ITIH3, ITPR1, ITPR3, JAZF1, KBTBD2, KCNE2, KCNE4, KCNJ12, KCNJ15, KCNJ16, KCNK2, KCNQ1, KCNRG, KCTD9, KIZ, KLF11, KLF12, KLF3, KLHL24, KLHL42, KY, L3MBTL3, LACTB, LAMC1, LATS2, LCORL, LIN28B, LMF1, LOXL1, LOXL2, LPAR1, LRCH1, LRRC36, LRRK1, LTBP1, LTBP2, LTK, LUZP1, MACO1, MAFB, MAP2K4, MARK3, MAX, MC3R, MC4R, MCTP2, MEAF6, MED13L, MEF2C, METTL8, MEX3B, MFAP2, MFHAS1, MIB1, MIEF1, MIER3, MLN, MOXD1, MPHOSPH6, MRPL23, MRPL42, MRTFB, MSRB3, MTOR, MYEOV, MYPN, MYT1L, NACA2, NCKAP5, NCOA7, NEU3, NFATC1, NFATC4, NFE2L3, NFIC, NFIL3, NFKBIA, NHEJ1, NIPBL, NOA1, NOP58, NOSTRIN, NPPC, NPR3, NSD1, NT5DC1, NUCB2, NUCLEOLIN, NUDT6, NUMB, OGFRL1, OR2S2, OSTN, OTUD4, OTUD7B, PAH, PAPPA, PAPPA2, PAX9, PBX4, PCGF5, PCOLCE2, PCSK1, PCSK5, PDE11A, PDE1A, PDE3A, PDE8A, PDIK1L, PDLIM4, PDS5B, PEBP4, PEX16, PEX2, PHACTR2, PHF20, PHGDH, PIK3R1, PIP4K2B, PITX1, PKN2, PLAG1, PLEC, PLEKHA1, PML, POLN, POLR1F, PPIL6, PPP3R1, PRKCZ, PRKG1, PRKG2, PRRC2A, PRRX1, PRSS48, PSD2, PSMD13, PTCH1, PTHLH, PTP4A2, PTPDC1, PTPN14, PTPRG, PTPRJ, PXDN, PXMP4, QSOX2, RAB18, RAB28, RAD51B, RAF1, RBL2, RDH14, RFC1, RFLNA, RFT1, RGMA, RHOD, RIBC2, RMI1, RMP64, RNF44, RORA, RPL34, RPS20, RPS21, RRAS2, RREB1, RSBN1L, RWDD3, RXRA, RYBP, S1PR2, SALL1, SAMD4A, SAMD9, SAMHD1, SBNO1, SCAPER, SCARA3, SCMH1, SDCCAG8, SEC16A, SEPTIN14, SERPINE2, SERPINH1, SH3GL3, SH3PXD2A, SHOX2, SIPA1L3, SLBP, SLC12A2, SLC16A7, SLC16A9, SLC22A3, SLC25A13, SLC25A21, SLC25A37, SLC30A10, SLC35D1, SLC38A2, SLC38A9, SLC7A1, SLC9A1, SLCO1C1, SLF2, SLIT3, SMAD3, SMAD6, SMAD7, SMARCA5, SMCHD1, SMOC2, SMOX, SNAI1, SOCS2, SOCS5, SOX5, SOX9, SP3, SPAG17, SPATA33, SPIN1, SPON1, SPPL3, SPRED1, SPRY2, SPRY4, SPRYD7, SPTBN1, SSH2, STAG1, STARD13, STARD3NL, STAT1, STAU1, STC2, SUCLG2, SUFU, SUPT3H, SV2A, SYN3, TAFA1, TARS1, TASOR, TBX15, TBX18, TBXT, TEAD1, TECPR2, TEFM, TENT2, TENT4B, TENT5A, TET2, TGFB2, THADA, THBS2, THSD4, TLE3, TMC3, TMEM106B, TMEM176A, TMEM263, TMEM270, TMEM38B, TMEM74, TNFSF12, TNP1, TNPO1, TNS1, TNS4, TP53, TPCN2, TRA2B, TRIB1, TRIM27, TRIOBP, TRIP11, TRPS1, TULP4, TUT7, UBN1, UGT3A2, UHRF1, UHRF2, UTP6, VANGL2, VGLL2, VGLL4, VIL1, VILL, VPS53, WASHC3, WDR26, WDR3, WDR35, WNT3, WNT4, WNT5A, WWC2, WWP2, XPA, XRCC1, ZAP70, ZBTB20, ZBTB38, ZBTB4, ZC3H11A, ZCCHC24, ZDHHC7, ZEB2, ZFAT, ZHX2, ZMIZ1, ZNF213, ZNF462, ZNF536, ZNF638, ZNF652, ZNF678, ZNF687, ZNF76, ZNRD2, ZRANB3
Column: NIHMS60217-supplement-3.xlsx-Sheet1-Unnamed_15
Caption: analysis7 in GCTA8 (Online Methods) which takes linkage disequilibrium (LD) between SNPs into account (**Supplementary Table 1**)

Genes (138): ACAN, ADAMTS17, ADGRV1, AGRP, AK9, ANKRD52, ARHGEF3, ATAD5, ATF7IP, B3GNT8, BAHCC1, BHLHE40, BICRA, BLTP3A, BMP5, C5orf22, CCDC50, CCDC6, CCDC66, CCDC91, CCHCR1, CENPP, CEP120, CEP192, CFAP65, CHD1L, CLPS, COL6A1, COL9A2, COQ10A, CPNE1, CRHR1, CYTL1, DDX27, DEF6, DMAC2, DOC2A, EIF2AK3, ENPP2, ERI2, EXOSC5, FAM151B, FANCE, FANCI, FBXO30, FGFR4, FNDC3B, GALR1, GCKR, GDF5, GIP, GNA12, HDLBP, KANSL1, KCNE4, KCNJ15, KCTD19, KIF27, LAMC1, LATS2, LOXL2, LRRC36, LTBP3, MAPT, MFHAS1, MLXIP, MPHOSPH6, MYPN, NFE2L1, NOSTRIN, NSD1, NUCB2, NUDT6, OR10AG1, OR5AS1, OR5D16, OR5F1, OR5I1, OR5M11, OR5M9, OR5T2, OR5T3, OR5W2, OR8H1, OR8H2, OR8H3, OR8I2, OR8J1, OR8J3, OR8K1, OR8K5, OR8U3, PARD6A, PARP10, PLEC, PML, PRSS48, PSORS1C1, RBL2, REST, RIOX1, SBNO1, SEC16A, SEH1L, SIX6, SLC38A9, SLF2, SMIM29, SMPD2, SPPL2C, STAT2, STH, STK36, SUCLG2, TASOR, TCF19, TEFM, TET2, TMBIM1, TRIM51, TRIOBP, TSEN15, TULP4, UPF3A, UQCC1, USP36, VGLL4, VILL, VPS13C, WDR87, XRRA1, ZNF142, ZNF354C, ZNF526, ZNF687, ZNF878, ZNFX1, ZRANB3
Column: NIHMS60217-supplement-5.xlsx-Sheet1-Unnamed_5
Caption: in multiple tissues and cell types (empirical enrichment 1.8 fold, P<1×10−3) (Supplementary Note and **Supplementary Tables 7**)

Genes (336): ACAN, ADAM12, ADAM28, ADAMTS10, ADAMTS2, ADAMTS3, ADAMTS6, ADAMTSL1, AFAP1, AGRP, AMH, ARHGEF25, ASCL2, ASPN, ATF4, AVIL, AXIN2, BANF2, BARX1, BCL6, BMAL1, BMP2, BMP6, BMPR2, CABLES1, CBFB, CCN1, CCNA2, CCND3, CD2AP, CDK2, CDK2AP1, CDK4, CDK6, CDKN1B, CDKN2C, CLOCK, CNKSR1, COL10A1, COL11A1, COL11A2, COL12A1, COL15A1, COL24A1, COL27A1, COL6A1, COL8A1, COL9A2, CRIM1, CRYBA2, CSH1, CTBP2, CTCF, CTNNB1, CYP19A1, CYS1, DAB2, DDIT3, DMP1, DNMT1, DNMT3A, DYSF, E2F1, E2F4, E4F1, ECM1, EDN3, EDNRB, EFEMP1, EFS, EGR3, ENC1, ENPP2, ERBB3, ERF, ESR1, ETV6, FANCA, FANCC, FBLN2, FBLN5, FBN1, FBN2, FER, FERD3L, FGF11, FGF18, FGF2, FGFR2, FGFR4, FHOD1, FKBP1B, FKBP5, FLI1, FLNB, FN1, FOXA1, FOXC2, FOXD2, FOXE3, FOXF1, FOXL1, FOXO3, FRK, FRS2, FRS3, FSHB, FZR1, GAL, GAS6, GDF5, GFI1, GH1, GHR, GHSR, GIP, GLI1, GLI2, GNA12, GNAS, GNRH1, GRB10, GRB2, GSK3A, HES7, HEY2, HHIP, HLX, HMGA2, HSD11B2, HSPG2, HTRA1, IBSP, ID4, IGF1, IGF1R, IGF2, IGF2BP2, IGF2BP3, IGFBP1, IGFBP3, IGFBP4, IGFBP7, IHH, INS, INSM1, INSR, ISL1, ITPKA, ITPR1, ITPR3, KLF11, KLF12, KLF3, LAMA5, LAMC1, LAMC2, LATS2, LEMD3, LHX3, LOXL1, LPAR2, LRP5, LTBP1, LTBP2, LTBP3, LTK, MAP2K3, MAP2K4, MAPK3, MAPK8IP1, MATN3, MAX, MC3R, MC4R, MEF2B, MEF2C, MEPE, MFAP2, MKX, MLXIP, MTOR, MUSTN1, MXD3, MXD4, MYBPC3, MYEOV, NAB1, NCK1, NCKAP5, NCOA1, NCOA6, NCOR2, NEU3, NFAT5, NFATC1, NFATC3, NFATC4, NFE2L1, NFIC, NFIL3, NIPBL, NKX2-4, NKX2-5, NMU, NOG, NOTCH1, NOTCH4, NPPC, NPR2, NPR3, NR1H3, NSD1, OGN, OMD, OSTN, OVOL1, PANK2, PAPPA, PAPPA2, PAX9, PCGF2, PCSK6, PDE10A, PDE1A, PDE3A, PDE3B, PDE8A, PDPK1, PEA15, PER1, PIK3C2A, PIK3R1, PIK3R3, PITX1, PKD1, PLAG1, PLCD1, PMCH, PML, POMC, POU2F2, POU2F3, POU5F1, PPARD, PPP3R1, PRKCZ, PRKG1, PRKG2, PRRX1, PTCH1, PTHLH, RAF1, RAPGEFL1, RARA, RASA3, RB1, RBL1, RBL2, RCAN1, REST, RHOC, ROCK1, ROR2, RORA, ROS1, RSPO1, RUNX2, RXRA, RXRB, RYBP, SALL1, SERPINH1, SFRP4, SGCB, SHBG, SHOX2, SKP2, SLC9A1, SMAD1, SMAD3, SMAD6, SMAD7, SNAI1, SNAI3, SOCS2, SOX10, SOX15, SOX5, SOX8, SOX9, SP3, SPDEF, SPI1, SPRED1, SPRY2, SPRY4, STC2, STK36, SUFU, SUMO1, TBX15, TBX2, TBX4, TBX6, TBXT, TEAD1, TEAD3, TGFB2, TH, THBS2, TIMP2, TLX3, TNNC1, TNS4, TNXB, TRPS1, TSC2, TWF2, TWIST1, UCN, UHRF1, VANGL2, VGLL2, VIL1, WIF1, WNT2B, WNT3, WNT4, WNT5A, WNT7A, WNT9B, ZEB2, ZFYVE16, ZHX2, ZNF76
Column: NIHMS60217-supplement-7.xlsx-Sheet1-Unnamed_1
Caption: We first focused on existing pathway and gene prioritization methods: (1) MAGENTA**13**

Genes (48): ACP5, ADAMTSL2, AGPS, ALG12, ALMS1, ALPL, ANKH, ARL6, ARSB, ARSL, ATP6V0A2, ATP7A, ATP8B1, ATR, ATRX, B3GLCT, B4GALT7, BBS1, BBS10, BBS12, BBS2, BBS4, BBS5, BBS7, BBS9, BMPR1B, BRAF, BRCA2, BTK, BUB1B, CA2, CCDC28B, CEP290, CHD7, CHRNG, CHST3, CLCN5, COL10A1, COL1A1, COL1A2, COL2A1, COL5A1, COL5A2, COL9A1, COL9A3, COMP, CRTAP, MPLKIP
Column: NIHMS60217-supplement-1.docx-6-ACAN
Caption: with 90, 26 and 31 loci containing 2, 3 and ≥ 4 signals respectively, (**Supplementary Note**)

Genes (40): AMER1, CTSK, CUL4B, CUL7, CYP11B1, CYP21A2, CYP27B1, DDR2, DHCR7, DYNC2H1, EBP, EFNB1, ERCC2, ERCC3, ESCO2, EVC, EVC2, EXT1, EXT2, FAM20C, FANCB, FANCC, FANCD2, FANCE, FANCF, FANCG, FANCL, FANCM, FGD1, FGF23, FGFR3, FLNA, FOXC1, FUCA1, G6PC1, GALNS, GH1, GHRHR, GJA1, GLB1
Column: NIHMS60217-supplement-1.docx-6-CTDP1
Caption: with 90, 26 and 31 loci containing 2, 3 and ≥ 4 signals respectively, (**Supplementary Note**)

Genes (48): CILK1, GNPAT, GNPTAB, GPC3, GPC6, GUSB, HCCS, HDAC4, HESX1, HOXD13, HPRT1, HRAS, HSPG2, HYAL1, IDUA, IFT122, IFT80, IGBP1, IGF1, IGF2, IHH, IKBKG, JAG1, KCNJ2, KDM5C, KIFBP, KRAS, LBR, LEMD3, LFNG, LHX4, LIFR, LIG4, LMBR1, LMNA, LRP5, MAP2K1, MAP2K2, MATN3, MECP2, MGP, MKKS, MKS1, MMP13, MMP2, MRPS16, MYCN, P3H1
Column: NIHMS60217-supplement-1.docx-6-GLI3
Caption: with 90, 26 and 31 loci containing 2, 3 and ≥ 4 signals respectively, (**Supplementary Note**)

Genes (44): NEU1, NF1, NFIX, NKX3-2, NOG, OBSL1, OCRL, OFD1, PAPSS2, PAX3, PAX8, PCNT, PEX7, PHEX, PHF6, PITX2, POU1F1, PQBP1, PROP1, PTCH2, PTEN, PTH1R, PTPN11, RAB23, RAB3GAP1, RAB3GAP2, RAI1, RBM28, RECQL4, RNF135, ROR2, RPL11, RPL35A, RPL5, RPS17, RPS19, RPS24, RPS6KA3, RPS7, RUNX2, SBDS, SDHA, SECISBP2, SEMA3E
Column: NIHMS60217-supplement-1.docx-6-NBN
Caption: with 90, 26 and 31 loci containing 2, 3 and ≥ 4 signals respectively, (**Supplementary Note**)

Genes (41): SHOX, SHROOM4, SIL1, SLC26A2, SLC29A3, SLC2A2, SLC34A3, SLC35C1, SLC37A4, SLC39A13, SLC4A4, SLC6A8, SMARCAL1, SMC1A, SMC3, SMPD1, SMS, SNAP47, SOS1, SOST, SOX3, SPART, SRY, STAT5B, TBCE, TBX1, TCF4, TGFBR1, TGFBR2, THRB, TNFRSF11B, TP63, TRAPPC2, TRIM32, TRIM37, TRPV4, TWIST1, UBR1, WNT7A, WRN, ZBTB16
Column: NIHMS60217-supplement-1.docx-6-SHH
Caption: with 90, 26 and 31 loci containing 2, 3 and ≥ 4 signals respectively, (**Supplementary Note**)

Genes (486): ABCA3, ACOT2, ACTR1B, ADAM28, ADCY9, AFAP1, AIF1, AK9, AKR1C2, ANAPC13, ANKRD9, ANTKMT, ANXA5, AP3B1, AP3D1, AP4E1, APH1B, APOLD1, ARFGEF2, ARL14EP, ARMC7, ARRDC5, ARSG, ASCL2, ATF4, ATF7IP, ATP13A1, ATP13A2, ATP23, ATP5MC1, ATP6V1E2, AXIN2, BAG5, BAG6, BBS7, BCKDHA, BCKDHB, BICD2, BIN3, BMAL1, BMPR2, BTN2A2, BTN3A2, BYSL, C12orf43, CALCOCO2, CAMKMT, CAPSL, CARD9, CBLN3, CBX6, CCDC17, CCDC50, CCDC57, CCDC66, CCND3, CCNL1, CCR10, CCT6A, CD164, CD276, CD7, CD79B, CDC16, CDC42, CDK10, CDKN1B, CDKN2C, CENPK, CEP192, CEP250, CEP63, CHMP1A, CHMP4B, CHRNB1, CHURC1, CKB, CMPK1, CNIH4, CNOT4, CNOT9, CNPPD1, CNPY2, CNPY4, COL9A2, COLGALT2, COPA, COPB1, COPG1, COPRS, COPS6, CPED1, CPNE1, CPT1A, CRIPT, CRLF3, CRNKL1, CROCC, CRYBG2, CSE1L, CSNK1D, CSNK2B, CTC1, CTNNB1, CTPS1, CWC25, CWF19L1, CXCR2, CYTL1, DAB2, DBNDD1, DCAKD, DCXR, DDX42, DEF6, DEF8, DET1, DHRS1, DMAC2, DNLZ, DNMT1, DOCK5, DSTN, DYNLT1, EDEM2, EEF1AKMT3, EIF4E2, EIF5, EIF6, ENTPD4, ENTR1, EPB41L2, ESD, ETFA, EXOSC5, EXOSC9, FAM53B, FAM89B, FAM8A1, FBLN5, FBN2, FCHO2, FEZ2, FGFR4, FILIP1, FLNB, FRS3, FTSJ3, GATAD2A, GBA2, GCAT, GCC2, GCH1, GEMIN4, GIT1, GLB1L, GLOD4, GLS, GMIP, GNA12, GNGT2, GNL3, GPR19, GPR35, GPSM1, GRB2, GRINA, GRPEL1, GTF2B, H1-0, H2AC8, H4C8, HABP4, HACE1, HAGHL, HEATR3, HEATR4, HEXIM2, HHIP, HIGD2A, HLA-A, HLA-C, HLA-DPA1, HLA-F, HLA-G, HNRNPK, HOXB2, HP, HRK, HSD17B11, HSD17B13, HSD17B8, HSPA1B, HSPA1L, IGFBP4, IKZF4, IL32, ILF3, ILRUN, INO80E, INPP5E, ISG20, ITIH4, ITPR3, KCNJ15, KCTD13, KCTD9, KIF27, KIZ, KLHL24, KLHL27, KLHL8, L3MBTL3, LACTB, LAMA5, LAX1, LEMD2, LEMD3, LIAS, LMF1, LOXL1, LPAR1, LPAR2, LST1, LUZP1, LY6G5C, LY6G6F, LYZ, MACO1, MAF1, MAP2K3, MAPK9, MARK3, MAU2, MAX, MEAF6, METRN, METTL26, METTL27, MIB1, MICAL1, MICB, MIF4GD, MIMS2, MKRN2, MLST8, MOV10, MPHOSPH10, MPHOSPH6, MRPL10, MRPL23, MRPL43, MRPS21, MRPS7, MSL2, MTOR, MUTYH, MVB12A, N4BP2L2, NBL1, NCOA7, NCSTN, NDUFA13, NDUFB1, NFATC1, NKX2-1, NME1-NME2, NMT1, NOL12, NOP58, NOTCH1, NPC2, NRBP1, NSF, NT5DC1, NT5DC3, NUCB2, NUCLEOLIN, NUMB, NUP160, OCIAD1, OCIAD2, OR8J1, OSBPL2, PADI2, PAFAH1B3, PAFAH2, PARP10, PAX2, PCCB, PDE1A, PDS5B, PEAK3, PEX16, PEX19, PGP, PHB1, PHF1, PHLDB3, PHOSPHO1, PIEZO1, PIGF, PIGQ, PIK3R1, PILRB, PLCD1, PLEC, PLEKHA1, PML, PNKD, PNPO, POLR1H, POLR2A, POMC, PPARG, PPP1R11, PPP3R1, PRKCD, PRORP, PRRC2A, PSMD13, PSMD4, PSME1, PTCH1, PTP4A2, PTPN12, PTPRJ, PXMP4, RAB24, RABAC1, RAF1, RAPGEFL1, RBBP8, RBL2, RBM39, RETREG2, RFC1, RHD, RMI1, RNF10, RNF135, RNF166, RNF44, RNFT2, RNPS1, ROGDI, RP9, RPAP1, RPIA, RPL13, RPL9, RRP15, RSBN1L, RSRP1, RYBP, SACK1H, SAMD3, SAMD4A, SCAND1, SCNM1, SDCCAG8, SEC16A, SEH1L, SENP2, SENP6, SERAC1, SERPINE2, SETD9, SFXN4, SH3BGRL3, SH3BP1, SHARPIN, SHPRH, SIRAL2, SLBP, SLC11A1, SLC16A3, SLC22A4, SLC22A5, SLC25A16, SLC27A1, SLC35D2, SLC38A1, SLC44A2, SLC7A1, SLC9A1, SLF2, SMARCD2, SMPD2, SNIP1, SNRPC, SNX11, SNX17, SOCS2, SOCS5, SOX8, SPATA2L, SPCS1, SPG7, SPIRE2, SPRYD4, SPSB1, SPTBN1, SRD5A3, SSH2, ST3GAL6, ST7L, STARD5, STAT2, STOML1, SUN2, SYNGR1, SYTL1, TACC3, TCF25, TEAD3, TESC, TESMIN, THOC6, TIMM29, TLCD3A, TMEM106B, TMEM107, TMEM129, TMEM263, TMEM60, TMEM91, TMOD1, TNFSF12, TOP6BL, TP53I3, TPCN2, TPM1, TPM2, TRAPPC2L, TRIM13, TRIM27, TRIM38, TRIM8, TRIOBP, TRIP11, TRMO, TRMT61A, TRPC4AP, TSEN15, TSEN2, TSFM, TSPAN31, TSPAN32, TUBB3, TULP4, UBE2Z, UBN1, UBXN11, UBXN2A, UGDH, UHRF2, UPF3A, UQCC1, UROS, VARS1, VARS2, VGLL4, VILL, VPS13C, VPS53, VPS9D1, WARS2, WDR19, WDR90, WDR97, WWP2, XRN2, XRRA1, YEATS2, ZCCHC24, ZFPM1, ZHX2, ZNF142, ZNF205, ZNF213, ZNF500, ZNF573, ZNF76, ZNF839, ZNFX1
Column: NIHMS60217-supplement-6.xlsx-Sheet1-Unnamed_4
Caption: 75 genes that were collectively enriched for expression in cartilage (P=0.008) (Supplementary Note and **Supplementary Table 8**)

Genes (352): ABCA3, ACAN, ACBD4, ACOT11, ADAMTS10, ADAMTS17, ADAMTS2, ADAMTS3, ADAMTS6, ADAMTSL3, ADAP2, ADCY9, ADGRG6, AGXT, AKR1A1, AKR1C1, ANAPC10, ANAPC13, ANO1, AP3B1, ARHGAP21, ARHGEF12, ARIH1, ARL14EP, ARSG, ASCL2, ASTN2, ATP2B1, ATP5MC1, B3GNT7, B4GALNT3, BCKDHA, BCKDHB, BCL7A, BMAL1, BMP2, BMP6, BOD1, BST2, C14orf39, C17orf67, C2CD4A, C5orf22, CABLES1, CAMK2D, CAMKMT, CAPZA1, CCDC47, CCDC50, CCDC57, CCDC91, CCNF, CCNJ, CCNL1, CD79B, CDC42EP3, CDK6, CDKN2C, CENPO, CENPW, CFAP65, CFDP1, CHCHD7, CHSY1, CLIC4, CLOCK, CLXN, COL11A2, COL6A1, COL9A2, COLGALT2, COPZ2, CPN1, CRADD, CRIM1, CS, CSH2, CTBP2, CYP19A1, CYTH1, CYTL1, DAAM1, DAB2, DCBLD1, DCBLD2, DCUN1D3, DDAH1, DDX6, DIPK1A, DIS3L2, DLC1, DLEU7, DNM3, DNMT3A, DOCK3, DOT1L, DTL, DYM, ECE1, EDN3, EDNRB, EFEMP1, EIF2AK3, EIF3H, EIF4E2, EML4, EPB41L2, ERC1, ERGIC2, ESR1, ETV6, EXOSC9, EZH2, FAM53B, FANCI, FBXW11, FBXW8, FER, FGF18, FGFR4, FILIP1, FMO5, FNDC3B, FOXF1, FRS2, FUBP3, GATAD2A, GCKR, GDF5, GFPT2, GHSR, GIPC2, GLI2, GNA12, GPC5, GRB10, GRK5, GRM1, GSDMC, H1-10, H1-4, H6PD, HABP4, HDAC11, HDLBP, HES7, HHIP, HLA-C, HLX, HMGA1, HMGA2, HPR, IGF2BP2, IGF2BP3, IGFBP3, ILF3, INSR, IPPK, ISL1, ITGB8, ITIH3, JAZF1, KCNE2, KCNJ12, KCNJ15, KCNJ16, KCNQ1, KCNRG, KIZ, KLF3, KLHL24, L3MBTL3, LACTB, LAMC1, LCORL, LIN28B, LOXL2, LPAR1, LRCH1, LRRC36, LTBP1, LTBP2, LTK, LUZP1, MAFB, MARK3, MAX, MC3R, MC4R, MEAF6, MEF2C, MFAP2, MFHAS1, MIEF1, MLN, MPHOSPH6, MRTFB, MTOR, MYPN, NACA2, NCKAP5, NEU3, NFATC4, NFE2L3, NFIC, NFKBIA, NHEJ1, NIPBL, NOA1, NOP58, NOSTRIN, NPPC, NPR3, NSD1, NT5DC1, NUCB2, NUCLEOLIN, OGFRL1, OTUD7B, PAPPA, PAPPA2, PBX4, PCSK1, PCSK5, PDE11A, PDIK1L, PDS5B, PEX16, PEX2, PHF20, PHGDH, PIP4K2B, PITX1, PKN2, PLAG1, PLEC, PML, POLN, PPIL6, PPP3R1, PRKCZ, PRKG1, PRKG2, PRRC2A, PSMD13, PTCH1, PTPDC1, PTPRJ, PXDN, PXMP4, QSOX2, RAB18, RAB28, RFC1, RFLNA, RHOD, RMI1, RPL34, RPS21, RREB1, RSBN1L, RYBP, SBNO1, SCARA3, SCMH1, SEC16A, SEPTIN14, SERPINE2, SERPINH1, SH3GL3, SH3PXD2A, SHOX2, SIPA1L3, SLBP, SLC12A2, SLC16A7, SLC30A10, SLC38A2, SLC38A9, SLCO1C1, SLIT3, SMAD6, SMARCA5, SMOX, SOCS2, SOX9, SP3, SPAG17, SPATA33, SPON1, SPPL3, SPRY2, SPRY4, SPRYD7, SPTBN1, SSH2, STAG1, STARD3NL, STAU1, SUCLG2, SUFU, SUPT3H, SYN3, TARS1, TASOR, TBXT, TEAD1, TECPR2, TENT5A, TGFB2, THADA, TLE3, TMEM38B, TNP1, TNS1, TP53, TPCN2, TRIB1, TRIM27, TRIP11, TRPS1, TULP4, TUT7, UBN1, UHRF2, UTP6, VANGL2, VGLL2, VGLL4, VIL1, VILL, WASHC3, WDR3, WWC2, WWP2, ZBTB38, ZBTB4, ZCCHC24, ZDHHC7, ZEB2, ZFAT, ZMIZ1, ZNF213, ZNF462, ZNF536, ZNF638, ZNF652, ZNF678, ZNF687, ZNF76, ZNRD2, ZRANB3
Column: NIHMS60217-supplement-4.xlsx-Sheet1-Unnamed_10
Caption: of variants were directionally consistent between Metabochip and GWAS (Online Methods, Supplementary Note, and **Supplementary Table 3**)

Paper: PMC4250049
